Paper: PMC11833673
Gene lists read by software from the paper's tables and supplementary files (Rummagene). Names were converted to human gene symbols, whatever the organism studied; row order is not kept.

Column: CAC2-45-110-s001.xlsx-Table_S8-Supplementary_Table_S8_The_promoter_primers_used_in_chromatin_immunoprecipitation-PCR_ChIP-PCR
Genes (6): COL3A1 COL5A1 ITGA5 ITGA6 MMP11 THBS4

Column: CAC2-45-110-s001.xlsx-Table_S13-Supplementary_Table_S13_List_of_differentially_expressed_genes_after_NNMT_knockdown_in_CAFs; CAC2-45-110-s001.xlsx-Table_S13-Unnamed_19
Genes (744): ABAT ABCA12 ABCA6 ABCG4 ABLIM2 ACAD10 ACAP1 ACP5 ACSL5 ACSS1 ACVR1C ADA2 ADAM19 ADAM32 ADAMTS2 ADARB1 ADCY1 ADCY5 ADGRD1 ADRA1D ADSS1 AFG1L AGT AGTR1 AHRR AK4 AK7 AKAP5 AKR1E2 AMBP AMH AMPD3 ANKRD24 ANKRD31 ANO3 ANO7 AOC3 AP1S3 APC2 APH1B APLN APOB AREG ARHGAP20 ARHGAP21 ARHGAP45 ARHGEF26 ARHGEF6 ARNT2 ARVCF ASB2 ASPHD1 ASPHD2 ASPN ASXL3 ATP1A2 ATP6V1E2 ATP6V1G2 ATP9A B3GALT1 B4GALT1 BAIAP3 BFSP1 BHLHE40 BICD2 BIRC3 BMP2 BNIP3L BRINP2 C11orf71 C19orf18 C1QTNF9B C1orf54 C2 C9orf72 CA13 CA9 CACNA1H CACNB4 CACNG7 CAMK2N2 CAPN3 CARD16 CASP7 CCDC134 CCDC152 CCDC159 CCDC32 CCDC68 CCL2 CCN3 CCNA1 CCNG2 CD14 CD163L1 CD177 CD34 CD72 CD74 CDC42BPG CDH26 CDH4 CDK14 CDK15 CDK16 CDKN2B CDNF CEMIP CEMIP2 CEND1 CEP20 CEP97 CES4A CFAP119 CFAP20DC CFAP299 CFAP300 CFAP46 CGN CHDH CHKA CHST1 CHST14 CIITA CKAP4 CLEC18B CLYBL CMPK2 CMTM8 CNTNAP1 COL10A1 COL11A2 COL14A1 COL24A1 COL3A1 COL5A1 COL5A2 COL5A3 COLGALT2 COLQ CORO1C CORO2A CPA4 CPXM1 CRACD CRACR2B CRYM CSF1 CSF2 CTSS CTTN CUBN CX3CL1 CXCL12 CXCL16 CXCL8 CYB5R5 CYFIP2 CYP27A1 CYP39A1 DACH1 DACT1 DAGLA DCLK1 DENND5A DEPP1 DERL3 DES DHRS13 DHX40 DIABLO DKK1 DLL1 DMKN DNAAF8 DNAI4 DNER DNHD1 DRC9 DRP2 DUS1L DUSP3 E2F5 EBI3 ECE1 ECM2 EDNRB EFCAB6 EFNB3 EGR2 EID3 ELAPOR1 ELFN2 EMC6 ENO2 EPB41L4B EPHX1 EPN1 EPOP ERLIN2 ERO1A ETFRF1 ETNK2 ETV7 EVA1C EVI5L EXOC3L4 F12 FABP5 FAIM2 FAM117A FAM124A FAM167A FAM167B FAM171A1 FAM174B FAM186B FAM222A FAM32A FAM86B1 FBN1 FBXO41 FICD FKBP7 FMOD FOXD2 FOXP2 FOXP4 FPGT-TNNI3K FRZB FSD1 FST FTL FZD5 GADD45G GAL3ST4 GALE GALNT15 GALNT6 GANAB GBP4 GCH1 GCK GDF5 GGT5 GK5 GLE1 GLYATL2 GMNC GNAZ GNPTAB GOLGA2 GOLGA8N GOLGA8Q GPAA1 GPC6 GPR3 GPRIN1 GRAMD4 GRB10 GRB14 GSTZ1 GYG2 H2BC5 H3-3B HABP4 HES6 HES7 HFE HGF HHEX HHIPL2 HIC1 HKDC1 HLA-DPB1 HOMER2 HPD HPX HRCT1 HRH1 HS3ST3B1 ID2 ID4 IFT27 IGFBP4 IGSF9B IL11 IL1R1 IL1RN IL20RB IL21R IL31RA IL34 IL4I1 INHA INKA2 INPP5A INPP5J IP6K3 ISLR ITGA4 ITGA5 ITGA6 ITGA7 ITPRIPL1 JAG2 JAK3 JOSD2 KCND1 KCNJ2 KCNJ8 KCNN2 KCNS3 KCTD14 KCTD4 KCTD9 KDR KIAA0040 KIAA1217 KIAA1958 KIF3C KIF5C KIT KLF4 KLHDC3 KLHL15 KRABD2 KRT17 KRT80 KRTAP1-5 KRTAP2-3 LAG3 LAMA4 LAMB4 LAPTM5 LBR LCA5L LDB2 LDLR LEPR LFNG LHX4 LIF LIPA LIPG LMLN LOC102724594 LOC728392 LPCAT1 LPP LRFN5 LRP3 LRRC17 LRRC25 LRRC4 LRRC66 LTC4S LTK LYL1 LYRM9 LZTS1 MAGEL2 MALL MAMLD1 MAP10 MAP2K6 MAP3K10 MAP3K15 MARCHF9 MAZ MBOAT1 MCAM MCHR1 MCMDC2 ME1 MED11 MEF2C MESD MEST MEX3D MFSD2A MKNK2 MME MMP11 MN1 MSLN MUC12 MUSK MVD MX2 MYBL1 MYO1F MYO5B MYOZ3 MYPN NAALADL2 NACAD NCALD NCAM2 NDRG2 NDUFV2 NEFM NEK10 NEK6 NES NFATC3 NFE2L1 NFKBIA NFKBIB NFKBIE NHLRC1 NINJ2 NKAPL NMB NME5 NNMT NOLC1 NOTCH4 NPAS3 NPIPB2 NPM2 NPR3 NR4A2 NRARP NRG2 NRIP2 NRTN NRXN2 NTN3 NUDT10 NUDT13 NUTM2D NUTM2E NXN NYAP1 OAS1 OBSCN OGFR OLFML1 OLR1 OMA1 ONECUT2 OPRL1 OSBPL5 OSBPL7 OSCAR OSTN OTUB2 OVGP1 P4HA3 PAPLN PASK PATL2 PCDH10 PCDH19 PCDHGA2 PCDHGA3 PCDHGA4 PCDHGA8 PCDHGB2 PCNX3 PDE6G PDE8A PDGFRL PDK4 PDSS2 PEG10 PERP PEX11G PFKL PGF PHC1 PIK3R3 PIM2 PKIA PKP1 PKP3 PLA2G12A PLAAT3 PLB1 PLCD4 PLCXD2 PLEKHG3 PLP1 PLXNA4 PNMA8C PODN PODNL1 PODXL2 POFUT2 POLA1 PPARG PPP1R14B PRDX4 PRELID2 PRKN PRMT6 PRPH PRR7 PRRT2 PSG1 PSTPIP1 PTGER1 PTGR1 PTPN22 PTPN3 PTPRH PTX3 PURG R3HCC1 RAB11FIP1 RAB17 RAB20 RAB26 RAB38 RAB39B RAB3D RAB3IP RABL6 RAD23A RADX RAPGEF3 RASA2 RASD1 RASL10B RASSF3 RBM38 RENBP RFTN2 RGL3 RGS19 RGS7BP RHEBL1 RHOBTB1 RHPN2 RMND5A RND2 RND3 RNF38 ROBO2 ROM1 RPL26L1 RPS6KA1 RRAD RRBP1 RTN4RL2 RXFP1 S100A3 SALL2 SAMD12 SBK3 SBSN SCARF1 SCG2 SCG5 SCN7A SEMA3A SEMA3B SEMA7A SERPINB2 SERPINB7 SERPINI1 SERTAD2 SETD7 SFRP4 SH2D4A SH3D19 SHC2 SHF SHISA3 SHLD2 SIPA1L2 SLAMF8 SLC12A8 SLC13A3 SLC13A4 SLC15A3 SLC1A2 SLC1A7 SLC25A20 SLC25A32 SLC26A4 SLC27A3 SLC2A9 SLC33A1 SLC35F2 SLC37A2 SLC39A10 SLC43A3 SLC46A3 SLC4A4 SLC6A16 SLIT2 SLITRK1 SLITRK6 SMIM1 SMIM13 SMIM43 SMN1 SNORC SOWAHD SOX5 SOX8 SPIN4 SPON1 SPTBN2 SPX SQSTM1 SRD5A1 SRGAP3 ST6GAL2 STAC3 STING1 STK32B STK40 STRIP2 STX12 STX1B SULT1A1 SULT1C4 SUSD2 SUSD3 SUSD5 SYNGR3 SYNPO SYNPO2L SYT11 TAFA2 TAS2R31 TBC1D10B TBC1D9B TCF3 TCOF1 TECTA TENT5C TFPI2 TGFB3 TGFBR3L THBD THBS4 THRB TIPE1 TLCD2 TM6SF1 TMED9 TMEM102 TMEM121 TMEM121B TMEM132B TMEM156 TMEM167A TMEM178B TMEM184A TMEM217 TMEM255A TMEM255B TMEM37 TMEM59L TMEM86A TMPRSS5 TNFAIP3 TNFAIP8 TNFRSF11B TNFRSF4 TNFRSF9 TNFSF13 TNFSF9 TNNC1 TNXB TOMM22 TOX TP53INP1 TPM4 TPPP TPPP3 TRAF1 TRIM47 TRIM66 TRIOBP TRO TRPV4 TTN TTYH2 TUFT1 TXLNB TXNDC5 TXNRD1 UGCG USP40 USP54 UTS2B VAMP1 VCAM1 VLDLR VTN VWA1 VWA7 VWCE WBP11 WDR86 WWC1 YJEFN3 ZCCHC3 ZCWPW1 ZDHHC11 ZDHHC16 ZDHHC18 ZDHHC23 ZFP2 ZFP90 ZG16B ZKSCAN1 ZNF135 ZNF138 ZNF18 ZNF233 ZNF25 ZNF253 ZNF395 ZNF41 ZNF415 ZNF426 ZNF429 ZNF467 ZNF468 ZNF572 ZNF578 ZNF585B ZNF605 ZNF610 ZNF616 ZNF618 ZNF629 ZNF664 ZNF681 ZNF721 ZNF76 ZNF793 ZNF837 ZNF850 ZNF853 ZP3 ZSCAN30 ZW10

Column: CAC2-45-110-s001.xlsx-Table_S13-Unnamed_20
Genes (744): ABAT ABCA12 ABCA6 ABCG4 ABLIM2 ACAD10 ACAP1 ACP5 ACSL5 ACSS1 ACVR1C ADA2 ADAM19 ADAM32 ADAMTS2 ADARB1 ADCY1 ADCY5 ADGRD1 ADRA1D ADSS1 AFG1L AGT AGTR1 AHRR AK4 AK7 AKAP5 AKR1E2 AMBP AMH AMPD3 ANKRD24 ANKRD31 ANO3 ANO7 AOC3 AP1S3 APC2 APH1B APLN APOB AREG ARHGAP20 ARHGAP21 ARHGAP45 ARHGEF26 ARHGEF6 ARNT2 ARVCF ASB2 ASPHD1 ASPHD2 ASPN ASXL3 ATP1A2 ATP6V1E2 ATP6V1G2 ATP9A B3GALT1 B4GALT1 BAIAP3 BFSP1 BHLHE40 BICD2 BIRC3 BMP2 BNIP3L BRINP2 C11orf71 C19orf18 C1QTNF9B C1orf54 C2 C9orf72 CA13 CA9 CACNA1H CACNB4 CACNG7 CAMK2N2 CAPN3 CARD16 CASP7 CCDC134 CCDC152 CCDC159 CCDC32 CCDC68 CCL2 CCN3 CCNA1 CCNG2 CD14 CD163L1 CD177 CD34 CD72 CD74 CDC42BPG CDH26 CDH4 CDK14 CDK15 CDK16 CDKN2B CDNF CEMIP CEMIP2 CEND1 CEP20 CEP97 CES4A CFAP119 CFAP20DC CFAP299 CFAP300 CFAP46 CGN CHDH CHKA CHST1 CHST14 CIITA CKAP4 CLEC18B CLYBL CMPK2 CMTM8 CNTNAP1 COL10A1 COL11A2 COL14A1 COL24A1 COL3A1 COL5A1 COL5A2 COL5A3 COLGALT2 COLQ CORO1C CORO2A CPA4 CPXM1 CRACD CRACR2B CRYM CSF1 CSF2 CTSS CTTN CUBN CX3CL1 CXCL12 CXCL16 CXCL8 CYB5R5 CYFIP2 CYP27A1 CYP39A1 DACH1 DACT1 DAGLA DCLK1 DENND5A DEPP1 DERL3 DES DHRS13 DHX40 DIABLO DKK1 DLL1 DMKN DNAAF8 DNAI4 DNER DNHD1 DRC9 DRP2 DUS1L DUSP3 E2F5 EBI3 ECE1 ECM2 EDNRB EFCAB6 EFNB3 EGR2 EID3 ELAPOR1 ELFN2 EMC6 ENO2 EPB41L4B EPHX1 EPN1 EPOP ERLIN2 ERO1A ETFRF1 ETNK2 ETV7 EVA1C EVI5L EXOC3L4 F12 FABP5 FAIM2 FAM117A FAM124A FAM167A FAM167B FAM171A1 FAM174B FAM186B FAM222A FAM32A FAM86B1 FBN1 FBXO41 FICD FKBP7 FMOD FOXD2 FOXP2 FOXP4 FPGT-TNNI3K FRZB FSD1 FST FTL FZD5 GADD45G GAL3ST4 GALE GALNT15 GALNT6 GANAB GBP4 GCH1 GCK GDF5 GGT5 GK5 GLE1 GLYATL2 GMNC GNAZ GNPTAB GOLGA2 GOLGA8N GOLGA8Q GPAA1 GPC6 GPR3 GPRIN1 GRAMD4 GRB10 GRB14 GSTZ1 GYG2 H2BC5 H3-3B HABP4 HES6 HES7 HFE HGF HHEX HHIPL2 HIC1 HKDC1 HLA-DPB1 HOMER2 HPD HPX HRCT1 HRH1 HS3ST3B1 ID2 ID4 IFT27 IGFBP4 IGSF9B IL11 IL1R1 IL1RN IL20RB IL21R IL31RA IL34 IL4I1 INHA INKA2 INPP5A INPP5J IP6K3 ISLR ITGA4 ITGA5 ITGA6 ITGA7 ITPRIPL1 JAG2 JAK3 JOSD2 KCND1 KCNJ2 KCNJ8 KCNN2 KCNS3 KCTD14 KCTD4 KCTD9 KDR KIAA0040 KIAA1217 KIAA1958 KIF3C KIF5C KIT KLF4 KLHDC3 KLHL15 KRABD2 KRT17 KRT80 KRTAP1-5 KRTAP2-3 LAG3 LAMA4 LAMB4 LAPTM5 LBR LCA5L LDB2 LDLR LEPR LFNG LHX4 LIF LIPA LIPG LMLN LOC102724594 LPCAT1 LPP LRFN5 LRP3 LRRC17 LRRC25 LRRC4 LRRC66 LTC4S LTK LYL1 LYRM9 LZTS1 MAGEL2 MALL MAMLD1 MAP10 MAP2K6 MAP3K10 MAP3K15 MARCHF9 MAZ MBOAT1 MCAM MCHR1 MCMDC2 ME1 MED11 MEF2C MESD MEST MEX3D MFSD2A MKNK2 MME MMP11 MN1 MSLN MUC12 MUSK MVD MX2 MYBL1 MYO1F MYO5B MYOZ3 MYPN NAALADL2 NACAD NCALD NCAM2 NDRG2 NDUFV2 NEFM NEK10 NEK6 NES NFATC3 NFE2L1 NFKBIA NFKBIB NFKBIE NHLRC1 NINJ2 NKAPL NMB NME5 NNMT NOLC1 NOTCH4 NPAS3 NPIPB2 NPM2 NPR3 NR4A2 NRARP NRG2 NRIP2 NRTN NRXN2 NTN3 NUDT10 NUDT13 NUTM2D NUTM2E NXN NYAP1 OAS1 OBSCN OGFR OLFML1 OLR1 OMA1 ONECUT2 OPRL1 OSBPL5 OSBPL7 OSCAR OSTN OTUB2 OVGP1 P4HA3 PAPLN PASK PATL2 PCDH10 PCDH19 PCDHGA2 PCDHGA3 PCDHGA4 PCDHGA8 PCDHGB2 PCNX3 PDE6G PDE8A PDGFRL PDK4 PDSS2 PEG10 PERP PEX11G PFKL PGF PHC1 PIK3R3 PIM2 PKIA PKP1 PKP3 PLA2G12A PLAAT3 PLB1 PLCD4 PLCXD2 PLEKHG3 PLP1 PLXNA4 PNMA8C PODN PODNL1 PODXL2 POFUT2 POLA1 PPARG PPP1R14B PRDX4 PRELID2 PRKN PRMT6 PRPH PRR7 PRRT2 PSG1 PSTPIP1 PTGER1 PTGR1 PTPN22 PTPN3 PTPRH PTX3 PURG R3HCC1 RAB11FIP1 RAB17 RAB20 RAB26 RAB38 RAB39B RAB3D RAB3IP RABL6 RAD23A RADX RAPGEF3 RASA2 RASD1 RASL10B RASSF3 RBM38 RENBP RFTN2 RGL3 RGS19 RGS7BP RHEBL1 RHOBTB1 RHPN2 RMND5A RND2 RND3 RNF38 ROBO2 ROM1 RPL26L1 RPS6KA1 RRAD RRBP1 RTN4RL2 RXFP1 S100A3 SALL2 SAMD12 SBK3 SBSN SCARF1 SCG2 SCG5 SCN7A SEMA3A SEMA3B SEMA7A SERPINB2 SERPINB7 SERPINI1 SERTAD2 SETD7 SFRP4 SH2D4A SH3D19 SHC2 SHF SHISA3 SHLD2 SIPA1L2 SLAMF8 SLC12A8 SLC13A3 SLC13A4 SLC15A3 SLC1A2 SLC1A7 SLC25A20 SLC25A32 SLC26A4 SLC27A3 SLC2A9 SLC33A1 SLC35F2 SLC37A2 SLC39A10 SLC43A3 SLC46A3 SLC4A4 SLC6A16 SLIT2 SLITRK1 SLITRK6 SMIM1 SMIM13 SMIM43 SMN1 SNORC SOD2 SOWAHD SOX5 SOX8 SPIN4 SPON1 SPTBN2 SPX SQSTM1 SRD5A1 SRGAP3 ST6GAL2 STAC3 STING1 STK32B STK40 STRIP2 STX12 STX1B SULT1A1 SULT1C4 SUSD2 SUSD3 SUSD5 SYNGR3 SYNPO SYNPO2L SYT11 TAFA2 TAS2R31 TBC1D10B TBC1D9B TCF3 TCOF1 TECTA TENT5C TFPI2 TGFB3 TGFBR3L THBD THBS4 THRB TIPE1 TLCD2 TM6SF1 TMED9 TMEM102 TMEM121 TMEM121B TMEM132B TMEM156 TMEM167A TMEM178B TMEM184A TMEM217 TMEM255A TMEM255B TMEM37 TMEM59L TMEM86A TMPRSS5 TNFAIP3 TNFAIP8 TNFRSF11B TNFRSF4 TNFRSF9 TNFSF13 TNFSF9 TNNC1 TNXB TOMM22 TOX TP53INP1 TPM4 TPPP TPPP3 TRAF1 TRIM47 TRIM66 TRIOBP TRO TRPV4 TTN TTYH2 TUFT1 TXLNB TXNDC5 TXNRD1 UGCG USP40 USP54 UTS2B VAMP1 VCAM1 VLDLR VTN VWA1 VWA7 VWCE WBP11 WDR86 WWC1 YJEFN3 ZCCHC3 ZCWPW1 ZDHHC11 ZDHHC16 ZDHHC18 ZDHHC23 ZFP2 ZFP90 ZG16B ZKSCAN1 ZNF135 ZNF138 ZNF18 ZNF233 ZNF25 ZNF253 ZNF395 ZNF41 ZNF415 ZNF426 ZNF429 ZNF467 ZNF468 ZNF572 ZNF578 ZNF585B ZNF605 ZNF610 ZNF616 ZNF618 ZNF629 ZNF664 ZNF681 ZNF721 ZNF76 ZNF793 ZNF837 ZNF850 ZNF853 ZP3 ZSCAN30 ZW10
